Paper: PMC13807872
Source: Rummagene, which extracts columns of genes from supplementary tables. Genes are given as human symbols even where the study used another organism, and not in the table's order.

Column: v1.xml-Table_1-Channel
Genes (7): NOC2L, F2, F7, F8, F3, ATP5PF, F5
